Paper: PMC6505517
Source: Rummagene, which extracts columns of genes from supplementary tables. Genes are given as human symbols even where the study used another organism, and not in the table's order.

Column: 12035_2018_1385_MOESM2_ESM.xlsx-Supp_Table_2-Unnamed_2
Caption: isolated as previously described [23], using approved protocols by the University of Sydney (HREC 20**1**)  (XLSX 1087 kb)
Genes (970): LAMC1, PCDH19, CSE1L, MACF1, ARL1, IDH2, TTYH3, HLA-A, EVA1A, RPL13, TNC, RALA, CCT7, LGALS7, PGRMC1, ARPC1B, TMEM201, S100A9, PFKM, HSPA1A, EEF1A2, RPS25, YARS1, RPS11, RAB35, SRSF3, RAB2A, MIF, RPS2, LTF, FAU, DYNC1H1, PDIA6, CD81, ATP6V1A, RTN3, TRIM28, IFITM3, PRDX3, RPL23, RPS24, NCKAP1, UROC1, SLC16A3, ACTG1, HSD17B4, LIN7B, ANXA6, SULT1C2, ACADVL, DNAJC5, PRSS1, RBM39, SLC25A3, CKM, LAMP1, LRP10, SERPINE2, AHSG, ASPM, TUBB1, RPL7, LRG1, ST13, LAMTOR5, FBL, PLCL1, TSG101, U2AF2, STXBP3, SFPQ, PSMA5, SERPINB3, GPM6A, HNRNPC, CAPN1, COL6A3, ACOX2, RPL10A, EHD1, ENO1, SFN, CCDC158, SAA4, P4HB, ADAM10, PGK1, ATP6AP1, H2AZ2, SLC38A2, GOT2, LYZ, RAB9A, CPS1, AGT, PEBP1, DDX5, PICK1, CLIC4, CYFIP1, PABPC1, RAB10, AP3B1, OTC, PDCD6, EPDR1, RPL29, NNT, RAB12, ITGA5, SERPING1, NEB, PIP, EHD2, FN1, THBS1, LMBRD1, SHBG, RPL18, MB, CDH13, AZGP1, CD47, ATP1A3, FHL2, TUBA1B, RPL3, HNRNPA3, ATP1A1, ZNF878, CPAP, ATP6V1H, MVB12A, CCT6A, ARF6, POTEI, TCP1, ACTB, CTNNB1, RPL10L, TOP2B, STIM2, DSP, CDH2, CFAP44, TPM4, HNRNPA2B1, AMY2A, CYSTM1, H2AC1, ACTN1, ATP5F1B, GAPDH, APOC3, ACACB, MMP14, C1QTNF1, C1R, A1BG, LASP1, TKT, DDB1, PEPD, B4GALT1, TMEM43, ORM1, CSTA, ITGA3, GC, CADPS, ALDH1A1, RPS8, KDELR1, CASP14, LUM, PI4K2A, HAS1, HTRA1, HBE1, MCAM, XRCC6, HSPE1, TPI1, ORM2, TUBB4B, HNRNPA0, TUBB3, RTEL1, COX4I1, CAPZA2, SLC12A2, MAP1B, FABP3, PLD3, PTGFRN, CALML5, RPS26, SPPL2A, ACAT1, DES, INTS3, GNA12, CS, CLCN3, PNP, VAT1, MCOLN1, SYPL1, PZP, GFAP, USP14, H1-5, STOML3, SERPINA3, S100A6, SIDT2, NPC1L1, EEF1G, HSD17B10, VAMP2, NT5E, ALDH2, LAMA5, ATP6V0A1, PLS1, SCAMP1, RPS4Y1, CKAP4, FTH1, POTEJ, ENG, OLA1, LDB3, AHCY, IDH1, GFPT1, RPL18A, TF, MYH10, FLG2, NOP56, PSMD3, LMNB1, BANF1, CCT4, THY1, NPC1, NUCLEOLIN, DUSP8, GNAL, SLC25A31, PSMB2, ALDH1L1, DCD, COPG1, TFAP2D, ARGLU1, ATP5F1A, SERPINA1, CFB, VAMP1, S100A11, ADH1C, SNRPB, RPL17, CKMT1A, TMPO, PYGM, HSPA2, GSTP1, PCBP2, APOA2, CAPZB, GNAI1, GGA1, SNTB2, GGH, ATP2B3, APOD, CAND1, EIF4A1, POTEE, PHB2, LAMTOR1, CPNE3, PRDX1, BSG, SOD1, RAB7A, GYG1, ITGB1, RAB5C, HLA-C, COPB1, EIF3A, RTN4, ATP2B1, RAB13, TIPE3, GPNMB, CPNE8, PYGL, PGLYRP2, ARG1, COPA, PLP2, EXT2, H3-4, DNAJA1, DHX9, ANKRD65, TMED10, TASOR2, TPM2, S100A10, OXSR1, PFKP, TUBB6, IL1RAP, PABPC1L, RBMXL2, PRDX6, RPL23A, KIAA0232, RPL7A, TLN2, HNRNPF, DSC1, PSME1, ACTA1, RAB43, HSPB6, NCEH1, CKB, CALML3, ANXA5, EPHX1, MYH9, EIF3CL, RPS13, CLIC1, GCAT, MYL1, RPS4X, PDHA1, MAP1LC3A, CSRP1, ATP1B3, PHGDH, GCDH, H3-5, ALDOB, PDLIM3, HNRNPK, PSAT1, FASN, RPL35A, C6orf89, CCT8, ENO2, SEPTIN7, TTN, LMNA, LGALS3, SLC25A6, SAR1A, EIF4H, ALCAM, HSP90AB1, SDCBP, TLN1, NSMCE2, HSPA1L, VIM, RPSA, H1-3, HBA1, CLU, COL1A2, SRPX, ACTBL2, POTEF, LPA, EDIL3, SFXN3, TXN, CTNND1, ACTN2, BTD, PRKDC, HBZ, HARS2, ABCB6, CD9, NANS, FARP1, SLC49A4, ALDH8A1, H2BC26, CYB5R3, TSN, HNRNPA1L2, TMED9, PSMA6, CD44, ARL8B, MDH2, DNAJA2, SHROOM3, RPL8, CCT5, DLST, ILF3, RPL12, LCAT, H2AC21, PRPH, SYNCRIP, ASL, CAMK2A, C5, RPLP0, PRAF2, COL2A1, HNRNPA1, MYL6, MYH4, HSPA6, MAP4, MYL2, IARS1, ARCN1, TUBA8, RPL35, MYL11, MYOF, HRAS, RRAGA, RPS10, PLIN3, ITM2B, PDIA4, CSRP2, MFGE8, PNN, XPNPEP1, STX12, POSTN, ARL3, PSMD11, H2AC7, NT5C3B, HSPD1, CAPZA1, RPS23, CFL1, CDSN, CALD1, DCN, TUBA4A, WDR1, VPS4A, ANK2, LAMTOR3, ALDH1L2, RPL24, BCHE, AP2A1, CALM1, SERPINE1, SERPINB6, TUBB2A, PPIA, MTHFD1, ACAT2, ACLY, IDH3A, GNAI3, ATP5MG, HLA-B, HMGB2, VPS37C, FLNC, HRNR, GPLD1, GOLGA3, GNA11, BLMH, APRT, EZR, GANAB, PLAT, ETF1, A2M, RPS6, ATIC, NEFH, NIBAN2, MTOR, TMEM165, RPLP2, GRIK1, SLC38A12, PHB1, SRSF2, RAB15, FLOT1, YWHAG, SLC16A1, TOLLIP, SUB1, CD63, RPL38, PPP2CA, S100A16, ILK, CMYA5, ESCO2, PLS3, DSG1, CTSD, DDX42, CCT3, RAB32, APOB, PSMB1, DSTN, LCN1, B4GALT5, PSMC5, LGALS1, MACROH2A2, PPIB, ERCC2, PDHB, GNB1, RPL13A, AARS1, MYL12A, MYBPC2, STEAP3, UTS2, ARHGDIA, LARS1, VPS35, CYCS, FHL1, SERPINA7, EEF2, OCLN, RPS28, INA, NME1, NCSTN, TUFM, DPYSL2, ALDOA, STX7, CHMP2B, BGN, ACTR3B, RPL31, SERPINB4, SLC2A1, GBA1, RDX, ANXA4, NME2, ATP6V1G1, ATP6V0D1, THBS2, CUL3, ACTN4, RPL15, PDCD6IP, UGDH, DIP2B, RPS18, RACK1, POF1B, HNRNPH2, BLOC1S1, RAB1A, CKMT2, PABPC3, HNRNPM, EHD3, HSD17B14, NMUR1, ALDH7A1, TAGLN, IGF2R, APOA1, MDH1, DDOST, C1RL, GNA13, PCLO, RRAS, HPR, ARL8A, ATL3, LCP1, RAP1A, RPS7, KAT14, SLC1A5, KCNJ11, PRSS3, DNM2, RPL6, ITGAV, CBLN4, CAT, H2AC4, AFM, EPHA2, G6PD, TGM2, OBSCN, STARD3NL, NFATC2, EIF5A, MFSD8, HSPB1, MYO1C, HNRNPU, EIF6, M6PR, VAMP7, GPRC5B, MYH14, DDX39A, MVP, CNDP1, DDX3X, ARF1, MYH3, LIG4, C2, RPL19, DPYSL3, ARPC3, EPS8L1, VCL, GLIPR2, SEPTIN6, SH3BGRL3, SLC25A4, HP, VDAC1, ELN, NEFM, NDUFV2, PRPF8, DDX24, TFRC, CLTCL1, GET3, AHNAK, PYGB, PFN1, ARF4, PKLR, COL6A1, GNS, PRDX2, TRAP1, SLC52A2, FLOT2, RNH1, ACTG2, MYH11, ANXA1, COL8A1, PFN2, RPS20, HSPA9, H2BC1, PPP2R1A, PSMC3, CA3, TRIM14, GDI2, SBSN, MT-ATP6, SRM, KNG1, B2M, FH, GLG1, DAGLB, FTL, CCT2, H4C1, SLC3A2, CAV1, DPYS, PGRMC2, PSMD2, PKM, DDX21, RPS9, INS, HADHB, PGLS, NPEPPS, LGALS3BP, TMEM106B, GSN, GNG12, CHAMP1, PSMA2, CFL2, TUBB, RPL4, RPS27A, UCHL1, BAX, CTSC, TDRD9, TCIRG1, SERPINB1, EHD4, NES, MYH13, ATP1B1, TFG, DDX3Y, AMBP, IQGAP1, CANX, DYSF, RPL21, TNNT1, MYH8, HAO1, COL1A1, SLC1A4, MSN, ASH1L, RAB11A, LDHA, RUVBL1, NDUFA8, ZFAND3, FAP, ALB, STAT1, BASP1, ENO3, S100A8, NPR2, ANXA7, TPM1, GAPDHS, GNAQ, KRAS, IGSF8, RPN1, MYH2, TGFBI, CLCN7, APMAP, ACTN3, SLC15A4, SLC12A9, PSMC6, GSTO1, ANXA2, ALDOC, TSPAN3, HBD, LPO, MYO1B, BAZ2A, ARHGEF17, TPM3, H1-6, MARCKS, PCDHGA2, CRYAB, H2BC3, PXDN, TGM1, IMPDH2, PSMA4, TARS1, KCNMA1, RPL22, HSP90AA1, TUBB8, HDLBP, RPS14, VDAC2, MT-CO2, HNRNPH1, DHCR7, HNRNPCL1, GPI, SNAP23, KBTBD3, PTX3, NAP1L1, GPRC5A, ILF2, CORO1B, SLC7A5, HEXB, EIF3B, LDHB, TNPO1, ATP13A1, CPN2, NUP205, PAFAH1B3, ETHE1, ANPEP, NQO1, ACTA2, RNF167, TSNAX, VDAC3, AOX1, TNNI3, PPP2R1B, CTNNA1, PLPP3, GNAI2, RPL27A, DSC3, CLTC, BHMT, STOM, TAGLN2, RAN, MYOG, TUBB4A, SFXN1, ATP1A2, ANXA11, PDIA3, SOD2, TXNRD1, PARK7, HLA-E, CORO1C, NPTN, HLA-G, TMEM109, MYL3, MYH1, PGAM1, YWHAZ, RAB14, GOT1, THUMPD3, GLUD1, UPF2, ARPC4, VCAN, ALDH9A1, VPS26A, TUBA1A, HSPA5, CARHSP1, CAVIN1, AK1, RPS12, SERPINH1, TUBA4B, DECR1, RAC1, SEPTIN9, FABP5, SCARB2, PRR5, FSCN1, CHMP2A, HYI, FLNB, GJA1, SERINC1, RPS3, RBMX, MYH7, SLC25A5, BLVRB, EIF4A3, PDE4DIP, ACO2, SERPINF1, ATP2B4, CP, ACP2, DDX17, TMSB4X, SPTBN1, CAP1, CALR, GOLGA7, TTR, PRSS23, ADD1, UBA1, PSMA8, RPS16, YWHAB, SERPINB12, RPL27, ATRN, CFI, PLEC, ACTC1, LAMA1, ACAA1, PCBP1, ASAP2, NTN1, PGK2, TRIM23, APOH, C3, TUBA3C, HSP90B1, EEF1A1, TALDO1, FLNA, TMEM192, EGFR, TMEM33, CPB2, ITGA2, RALYL, DMBT1, LAMP2, HBB, AGL, VCP, JUP, HSPA8, RPS5, ATP6V1B2, S100A7, YWHAE, SEC13, CSNK2B, PRDX4, CREB5, BMP15, RPL14, CPSF1, COL6A2, XPNPEP3, MYADM, SCGB2A1, RARS1, VASN, MMP1, RPL26, HPX, PSMC4, ACAA2, SLC37A3, DARS1, IPO5, QSOX2, MYH6, HP1BP3, COL12A1

Column: 12035_2018_1385_MOESM2_ESM.xlsx-Supp_Table_4A-Unnamed_2
Caption: isolated as previously described [23], using approved protocols by the University of Sydney (HREC 20**1**)  (XLSX 1087 kb)
Genes (1718): ALDH1L2, YWHAH, SUB1, ERP29, LAMP2, ABCD3, RRS1, H1-4, TP53I3, CARHSP1, SRRM2, CYB5R1, SLC7A5, CAST, COXFA4, LIMA1, DCTN2, PRPSAP1, RSL1D1, EHD2, OLA1, LUZP1, CKAP4, PTGES3, GNG12, CYCS, POSTN, COPS2, ERP44, HSPH1, UBE3C, RNPEP, TXNDC12, CAB39, AP2A1, RPS20, STK24, PDIA3, BCLAF1, RBM14, GLB1, ACSL4, EIF2B1, GSN, NAGK, SEC11A, HBA1, TUBB4B, TIMP3, LRPAP1, ACTR1A, NDUFS3, PSMA4, RARS1, PDXK, PSMG1, DHX29, MYLK, TMOD3, PSMA5, NPEPPS, RAB23, HSP90AA1, DRAP1, WARS1, DAD1, COL6A2, IGF2R, S100A16, S100A13, KRT2, DKC1, RER1, HNRNPD, ATP5MK, RSU1, PLIN2, ATP1A1, RPS6, HNRNPC, SRRT, RPN1, LIMS1, KLC1, GNL1, EEF1A1, SNX6, SRP14, NUCB2, ELOB, PNN, PPP2R5E, SLC25A3, NSFL1C, REXO2, RUVBL2, IFIT5, RETSAT, STK10, H1-3, PSMA2, CSDE1, PLS3, LRRC15, DDX3X, DNAJB11, ARPC4, PML, HNRNPAB, DECR1, VKORC1, SH3BGRL3, HPX, SLC39A7, PDHB, ADSL, RPL35A, PSAT1, AP1M1, VCP, ARPC5L, HDGF, PYGB, EIF3B, LAMTOR3, NUDT5, TXNDC5, COL1A2, STOML2, RPS28, RCN1, HGS, NSF, ATP13A1, PPP5C, NCDN, SNX2, UCHL3, COPS5, TOM1L2, SRSF10, RPL35, PSMD3, AAK1, UGP2, TM9SF3, CRIP2, EIF4A3, AIMP2, PLIN3, SF3A1, SF3B3, RAB35, CAPZA2, LONP1, CDV3, GLS, ERLIN2, ESYT1, CCT8, HEXB, GNA11, IMPA1, IMMT, MANF, CRYZL1, MRPL12, PFDN6, EIF4A2, EIF4G1, LAMP1, DDRGK1, TSPO, CKAP5, RTCB, UBE2N, AP3B1, GRSF1, LMNB2, SEC24B, DR1, ANXA4, BAIAP2, P3H4, PRKACA, DDX5, COPS3, RPL27, HSPBP1, SF3A3, EPRS1, PFKL, UBXN4, PEA15, BAG6, FUS, DBNL, LYPLA2, MAP1A, NRAS, EEF1D, CTSB, EEF2, PABPC1, TF, MAPRE1, TOP1, PSAP, ASPH, RALA, CAPG, MAP2K3, SBDS, PYM1, PA2G4, FHL2, ZNF207, NDUFV1, SDCBP, RPL24, RPL30, YBX1, UBE2L3, ATP6V1A, COX4I1, ABCF1, CALD1, TMSB10, EIF3F, COL3A1, SNX12, SNRPD3, COPG2, CYFIP1, ARF4, NAGLU, AKR7A2, TGFBI, PDCD5, SLC35B2, ACOT9, GM2A, SLC16A3, PLBD2, MPRIP, BAG2, MXRA7, PES1, UBA1, MMS19, HADH, NES, DDAH2, SYMPK, UBA3, ATP6V0D1, IPO9, MBOAT7, HSD17B4, CPNE3, UBR4, CHORDC1, NAP1L1, SPATS2L, DDX39B, RAB34, TMEM33, XPO5, SH3BGRL, PXDN, SDF4, RPL22L1, CORO1B, P4HA2, SLC25A6, DDX39A, NT5DC2, PRP4K, GSS, ACAT2, COPA, SPTLC1, AHSG, CLIC4, PFKP, PSME2, PGAM1, EHD1, RRBP1, CAV1, EIF2S2, COX5B, COL6A1, NQO1, NOP56, RHOA, DYNC1H1, COTL1, NEDD8, TOR1AIP1, RPS27A, BOLA2, IPO5, GALK1, ECI2, PSMD13, MYDGF, MYL12A, ATP6V1B2, CNN2, MGLL, RPS4X, LAP3, ENG, PDLIM7, AP2A2, HNRNPL, HSP90AB1, NARS1, CARM1, CRABP2, CCT3, ETFA, RBM39, NCSTN, PPP2R2A, CAND1, CANX, RARS2, PTPN23, FBLIM1, DDX17, PPIF, MCM2, UPF1, ALCAM, LMNA, AP2B1, AK1, NRDC, ZFPL1, COPZ2, SRP9, YTHDF2, GFPT1, SNRPB, MAPK1, ZNF428, FARSA, PITRM1, RBM3, UROD, SCUBE3, DENR, RAB11B, AGPS, ADRM1, CIAO1, PPP6C, ARPC1B, RPL18A, VCL, SYNCRIP, MBNL1, FAU, FHL1, LAMTOR5, NPC1, PDLIM5, WDR1, COPB1, STAU1, ERLEC1, PAFAH1B3, RPS2, NOP2, ACTR10, ADK, HNRNPA2B1, UBAP2L, PSMD6, TRA2B, BTF3, THY1, PARK7, MAP2K1, EIF1, SPCS2, ATP5F1D, S100A6, FKBP9, LPP, ST13, PSMD8, RAB7A, ME1, PLAUR, SRSF9, RPS19, EPB41L3, EIF4B, HSPD1, MIF, PRKRA, PDAP1, VTA1, MYBBP1A, VPS26A, SEPTIN9, DERL1, EIF3A, HSPB1, CCT4, ALYREF, ERGIC1, XPOT, EVPL, FLNC, APRT, ZMPSTE24, DCTN4, ALDH18A1, PHB2, CSRP2, GATD3, PACS1, PDXDC1, ALDH7A1, AK2, FDXR, DDX19A, ARF3, SSR4, TIMP1, CHID1, MYO1C, RPS8, EDF1, PDIA5, FAH, NUP93, COX5A, NEK7, EHD4, TPT1, TOR1A, CHP1, NUP43, CALM1, UQCRC1, TXLNA, H2AX, CDKN2A, VDAC3, PCLO, RAC2, ACAA2, ANP32E, CRYZ, SCFD2, EIF2S1, NUCB1, HOOK3, PRMT5, HUWE1, PSMB7, STK39, SAR1B, NOP58, AP1G1, CCAR2, HLA-A, GSTK1, EIF2B3, PSMD4, AP1B1, EIF4A1, ACAT1, TRIM25, FSCN1, DAZAP1, CBX1, CSTB, OXCT1, NEFM, AARSD1, RUFY1, ATL3, GGH, KPNB1, RRAGC, DNAJC13, NUP205, PTPA, GNAI3, FKBP10, PLD3, PAIP1, RPS18, VAPB, BUB3, PSMB4, COL8A1, SERPINE1, GSTM4, MCM6, TMED10, EIF4G2, SEPTIN11, TCP1, XRCC6, API5, BYSL, MTPN, C1QBP, PELP1, HNRNPH1, SSR1, P4HB, EIF3E, RPS27, TKT, RALY, TUBB3, FTH1, TOP2B, GNB1, GTF2I, CAPRIN1, CCT6A, RPS4Y1, RPRD1B, HADHA, CTHRC1, HM13, PSMD14, PSMB1, CTPS1, MATR3, PSMC5, MARCKSL1, MYL9, RPLP0, RPL3, CAPN1, PPP4R1, PLOD2, BCL2L13, S100A10, GMFB, S100A11, GOLT1B, RPL12, SH2D4A, LASP1, HNRNPUL2, DES, CSRP1, CD63, CHCHD3, CTNND1, UGDH, RAB10, MCM7, NUP155, ANKFY1, CTNNB1, TCEA1, HMGN1, EIF3I, YWHAE, PSMC2, TBCA, ILF2, ITGB1, SNRNP200, GDI2, RPL36A, NDUFB4, PARP4, PGM3, CARS1, FTL, G6PD, SCARB2, SDHA, AHSA1, SH3KBP1, BLVRA, RPL31, EIF3C, SPAG9, VARS1, ZC3H15, ETFB, ACTN1, SPARC, PDCD6, SERBP1, STIP1, RAB13, GOLGA2, RTN4, FLNB, SRI, TEX10, RPL11, SEC22B, ATP2A2, SNU13, SLC39A14, FLOT1, RAD23B, SNRPA1, NT5C2, SEC31A, LDHB, RAN, AFAP1, NOLC1, CRTAP, EZR, CAPN2, FERMT2, ELAVL1, GET3, ALDOA, SART3, B4GALT1, GLRX, DLAT, PABPC4, ECHS1, BRIX1, GDI1, GPD2, AKR1A1, TSC22D2, LRRFIP1, UNC45A, DAB2, SPTBN1, TUBB, USO1, DYNC1LI1, ARHGDIA, SKP1, EIF3G, NUP107, RAB6A, DDB1, PLOD3, TFG, MYOF, PTMA, HSPE1, ATAD3A, KHSRP, ERO1A, MOB1A, P4HA1, PSMD2, EIF2AK2, RPL7, EIF3H, ATXN10, NDUFA9, SLC25A24, POTEJ, GLG1, LGMN, RPS14, GOLIM4, ATG3, EIF1AY, RPL32, PSMD9, HBS1L, RPS17, GMPS, HNRNPH3, NASP, CSPG4, PPIB, STXBP3, ACBD3, SNRNP70, MCAM, EIF6, UBA2, TXNDC17, GNB4, TM9SF4, ALDH1B1, TARS1, USP5, MTDH, PLOD1, SERPINH1, HSPB6, PAFAH1B2, MPDU1, PSMC3, ALDOC, OCIAD2, RPS5, SRSF2, RPL34, LPCAT2, CYB5R3, PACSIN2, RRP12, MRPL28, ARHGAP1, PUF60, KPNA1, RRM1, RPS9, LUC7L3, SQSTM1, ACTN4, RPL21, NPLOC4, TPM2, RACK1, DFFA, MINPP1, NUP62, TAGLN2, PPIC, DDX21, SNAP23, CS, ATP5F1A, NDUFS1, IGF2BP1, RPL10A, TMEM263, ATP5F1C, ARPC5, CHMP5, BCAP31, CBX3, FIP1L1, SYNC, MVP, MTHFD1, SCAMP3, NUCKS1, MOGS, DPM1, ATP2B4, CAVIN1, NMT1, TOR1AIP2, MAT2A, CLIC1, SSBP1, TBCB, CD151, GAPDH, PICALM, DPP3, PRDX5, RAB3B, TPR, SPCS3, ATP5PF, CSE1L, SRRM1, FXR1, TWF1, SSRP1, RAB2A, HSPA4, PRKAR1A, GLRX3, PFAS, SOAT1, TPP1, ACLY, LAMC1, HNRNPF, CPSF6, YWHAQ, IKBIP, EIF3L, PAICS, PRRC2C, PYGL, ERH, SAMD4B, VPS35, CMPK1, HSDL2, KTN1, HSD17B10, PPP1CB, COL1A1, ITGA5, ANXA11, SRPRA, MPST, H2AC20, COPS7A, RPS21, PSMA6, PDCD6IP, H4C1, TPM3, RPL4, NUDC, CDH2, SSR3, CAT, SYNPO2, SF3B1, DDT, CAP1, IGF2BP2, GOLPH3, RECQL, NPTN, ADH5, SEPTIN7, EIF5A, SNX3, RPL10, UAP1, TALDO1, GSK3B, CALU, PTPN1, DLD, SLIRP, HNRNPUL1, TAF15, RUVBL1, DNM1L, YARS1, SGCD, TRMT112, ANXA6, ECH1, CRK, RPL37A, SCFD1, RPL9, GBF1, S100A4, SIL1, GSPT1, NAMPT, PSMA7, KRT19, PDLIM4, PRPF40A, RPL15, UQCRQ, SRSF3, IPO7, GPX1, NUCLEOLIN, LTA4H, USP14, ABHD14B, RPL5, EMC1, COPG1, PSME3, TOMM70, ACP1, LMOD1, UBE2D3, GART, MLEC, FARSB, PTBP1, HADHB, CYC1, TPM1, CNN1, PTK7, ENDOD1, RCN2, PSMD5, RPL38, LRRC40, IARS1, FHOD1, NAA15, PKM, H2BC12L, SARNP, GOLGA3, GTPBP4, PTPN11, MAGT1, TMED9, ADPGK, U2AF1, YWHAZ, COLGALT1, RAC1, ARHGEF2, AP3S1, SURF4, COPS4, NAA25, GRHPR, IPO4, PGRMC2, NDUFA13, PAK2, PTMS, QPRT, FASN, RPL13A, ENO2, SEC23A, RAP1GDS1, RDH11, DNAJC11, IMPDH2, HNRNPA3, RAI14, ARFGAP3, GPI, ATXN2L, TMEM109, PSMD7, RPS3A, KRT9, UBA52, UCHL1, GNAQ, MDH1, SRP72, RPS15A, HNRNPU, TES, CNN3, ATP6V1E1, CHMP4B, NTMT1, SRSF11, NDRG1, TBCD, PTRH2, HDLBP, AP2M1, GNB2, ITPA, PRDX6, AK3, PRRC1, NACA, ABCE1, CBR1, OXSR1, SFXN3, HECTD1, RPS15, PPP1R7, JPT1, MMP2, LSM8, ATP6V1H, OGA, MT-CO2, PLEC, PEBP1, SEC24A, PFDN5, ECPAS, HTRA1, HEXA, RPA3, FLII, SFPQ, TUBA4A, VASN, ERAP1, FKBP3, PPP1CA, CALR, SAE1, EPN1, DRG1, BZW2, EDIL3, UBE2K, ASCC2, HSPA1A, EIF5B, RPS11, ANKRD13A, ATP5IF1, RPL23, SERPINB6, EIF3M, AK5, CD44, PSMC6, ENAH, AK4, VAT1, TUBA1C, HARS1, KRT1, LUC7L2, ATP5PO, VPS29, CSNK2B, STX12, TMEM43, PEPD, INF2, SND1, A2M, COL5A1, TAGLN, NIT2, LMNB1, NSUN2, PCYOX1, AHCY, ANXA7, HINT1, ILK, CFL2, ITGAV, CD276, GOPC, TIMM50, PDIA4, PAPSS1, ACADVL, GANAB, HMGN2, CCT5, DNAJC3, SKIC2, TIMM44, TFRC, PRDX2, ARL6IP5, PCBP1, ATP6V1G1, DDX6, HMGB1, TIGAR, CCT2, MTCH2, NEXN, OSTF1, VPS45, PSMD12, IDH1, CD81, PRKDC, XRN2, PHGDH, PSMA3, SRP54, RPL17, CUL4B, BID, PSMD1, SRSF6, TUBB2A, ATP5MF, SRP68, PPIA, ANXA2, APMAP, DCTN1, DPYSL2, NNMT, PSMD11, SRSF1, KARS1, FUBP1, CNP, PPME1, MYO9B, TPM4, RBBP4, HSD17B12, GPX4, CTTN, HERC4, AIMP1, PSMB2, U2AF2, RPL8, PARP1, CNOT12, MDH2, ANP32A, KPNA4, KANK2, PCBP2, MACROH2A1, PGD, MAGED2, NME1, ATIC, TRAPPC5, TMEM214, PSMB6, MAP4, PGLS, PSME1, ILF3, RPL37, EML4, BAG3, RNH1, CCDC47, NT5E, SLC1A5, IGF2BP3, PGK1, UFD1, DNM2, GFPT2, MAVS, CPNE1, STAT6, PTGR1, UFM1, CUTA, CTSZ, HK1, PURB, KIF5B, PRPF19, UBE2I, TRIM28, RAB5B, PDLIM1, TMEM165, AKAP12, ENO1, MACF1, PREP, PPA1, ARFGAP1, GYS1, ACTB, PDLIM2, MTX1, SRSF7, TOLLIP, GPS1, GRB2, ATP1B3, MRPS9, BTF3L4, RPL22, HSPA9, OTUB1, EIF3D, TPBG, PAPSS2, CYB5B, BASP1, NAGA, RANBP1, SAMM50, NAE1, CNDP2, RPS23, MAN2A1, SRM, ELOC, UCHL5, PPP1R18, CNBP, FEN1, EMC2, CCDC124, LMAN1, NAP1L4, RHOG, PFN1, NCKAP1, RRAS, ROCK2, TNS1, BSG, ARPC3, PDHA1, SGSH, LEMD2, DNAJA2, KPNA6, GALNT2, NPC2, DIS3, TUFM, EFHD2, CNPY2, CPOX, TPD52L2, TGOLN2, FAP, NDUFV2, ESYT2, SEC23IP, RPL7A, PCOLCE, ACSL3, COPS6, GNAI2, SMS, ITGA2, NIBAN1, BAX, SF3A2, SGTA, PPP2R1A, SFXN1, MCM3, PTTG1IP, NXN, PLAA, NLN, MYH9, TLN1, ACAA1, EIF5, PON2, PRKAR2A, DNPEP, CPPED1, LGALS1, MAP7D1, NRBP1, PRDX3, PPM1G, PXN, COPB2, TPI1, LRRC59, MICAL1, RAB5A, TXN, PRDX1, YWHAB, PAFAH1B1, DNAJB4, TMX3, PHPT1, SCAMP1, P3H1, C4A, RPN2, ATOX1, RAB3GAP2, MTHFD1L, IQGAP1, XRCC5, ALB, ZC3HAV1, TBL2, CORO1C, FBL, NONO, SLC25A5, NCLN, LAMB1, RAB14, CAPNS1, APOBEC3C, EWSR1, PPA2, VDAC1, SCRN1, PRMT1, NIPSNAP1, RAB5C, SUMF2, HNRNPDL, WFS1, EMD, KRT10, ACO1, DHX9, RIC8A, CKB, RPL13, SNRPD1, HEBP1, GOT2, TNC, LACTB, HPRT1, YKT6, HNRNPM, COPZ1, RPLP1, TRPV2, CDC5L, OAT, SYNE1, MSN, GBA1, LMF2, RPS3, VDAC2, TMED7, HP1BP3, RPL6, HMGA2, LRRC47, RAB21, UGGT1, FAM114A1, DTYMK, DBN1, CAMK2D, PCMT1, RDX, TM9SF2, PURA, FIS1, H2AC21, PRPF8, SLC25A1, PRPS1, YBX3, ANXA5, CTSA, OGDH, PPM1F, DSP, CBS, RAB18, BCAT1, SCIN, DYNC1LI2, HACD3, RFTN1, UFL1, RPS10, H1-5, FAM120A, SF3B2, TXNRD1, SPTAN1, SEC61A1, TMSB4X, CEP170, LARS1, LARP1, IFI16, APEX1, RPS12, SF1, ESD, THBS1, STT3B, ARSB, AP3M1, FAM162A, FKBP11, CSK, NUMA1, LPCAT1, RAB8A, XPNPEP1, P3H3, ACOT7, PAWR, TSN, HACL2, COX7A2, PPP1R14B, RPS7, THRAP3, MYO1E, DYNLT1, TMEM119, PNP, DAP, CDC37, RBM4, SOD1, SNX9, MON2, H2AC4, SAR1A, RPL36, KPNA3, SACM1L, PSMB5, RPL28, POFUT2, RO60, HNRNPA1, FBN1, EIF2A, EIF2S3, RPLP2, CLTA, ATP5PB, DDOST, PFKM, REEP5, RAPH1, ATP6V1C1, PFDN2, HYOU1, TCIRG1, RTCA, CTSD, PRKCSH, CLTB, EPHX1, UQCRC2, PDGFRB, CAD, EIF4H, G3BP1, SCP2, TCEAL3, VASP, PCNA, SRPRB, HDGFL2, UBQLN2, RANGAP1, FABP5, ETF1, RPS27L, LAMTOR1, SEC62, CDK5RAP3, EFTUD2, GRN, HSPA5, RPL23A, KHDRBS1, TBC1D13, STAT1, CLINT1, GSTO1, PSMA1, LSS, IGFBP7, CAPZB, VPS4B, HSPA8, VIM, SUGT1, NME2, STMN1, LMAN2, ACOX1, EEF1B2, LOX, LMO7, RPS24, COL6A3, FUBP3, SNRPC, ACTR3, DYNC1I2, STT3A, MFGE8, KPNA2, AHNAK, UBLCP1, BLVRB, MYL6, ANXA1, PSMC1, HNRNPA0, AP3D1, OSBPL8, MRC2, TUBB4A, FN1, CD59, CD109, PHB1, ADD1, ANP32B, SEC24C, POFUT1, FLOT2, COL12A1, GNS, CLU, YAP1, BANF1, TRMT1, NAT10, CTBP1, COX6B1, DPM3, RCC2, PPP2R5D, TUBB6, UBA6, DIAPH1, NUTF2, PRDX4, GBE1, SEC13, ARPC1A, TRIP6, MYH10, NCEH1, SELENOM, IAH1, TSLIG3A, AKR1B1, SEC24D, GCN1, DAP3, NIBAN2, RPL27A, RCN3, HMGA1, DBI, VPS53, EIF3J, GSTP1, PODXL, EEA1, RBMS1, TSG101, MAP1LC3B2, EIF4E, RAB1A, RPL19, PALLD, SSB, CRYAB, RPS13, CACYBP, EEF1E1, SLC25A11, PGRMC1, ARFIP1, GLIPR2, ARL3, ACO2, H2AZ1, CSNK2A1, GFUS, SUN2, CAVIN3, YWHAG, RALB, ARF6, H1-2, PRAF2, PSMB3, WDFY1, NAXE, CAPZA1, FNDC3B, EEF1G, TXNL1, CTNNA1, GLOD4, LAMTOR2, SHMT2, SEMA7A, EPS8, FDPS, PALM2AKAP2, LGALS3, VPS25, FH, CLTC, SH3GLB1, TARDBP, GNPNAT1, GPX8, ITGA3, NOMO2, FAHD1, PSPC1, ACTR2, USP10, SEC63, NANS, CFL1, HEATR1, EIF3K, ADSS2, TOM1, ASNS, RPL26, B2M, FLNA, PGM1, FKBP4, CDC42, LETM1, GUK1, ATP5ME, GREM1, ATP5PD, FKBP1A, DLST, ACIN1, PFN2, RPL18, MARCKS, PARVA, RPL29, CPT1A, RTRAF, VAMP3, FAF2, LDHA, GOLGB1, PSMC4, G3BP2, CCT7, HMGB2, DDX42, RPL14, GPX7, SLC3A2, DNAJA1, TPP2, DDX1, UTRN, ARCN1, MTAP, RPS16, PPFIBP1, GLUD1, HMOX1, HSP90B1, ATP5MG, SOD2, PPP1R12A, UQCRH, NPM1, DHX15, STOM, NSDHL, POR, DUT, CIRBP, RBM25, TRAP1, SH3GL1, TNPO1, RPS25, TWF2, TMX1, PDIA6, NAPA, PDCD10, STRAP, COPE, ITGA11, USP7, TGFB1I1, PCYT1A, VAPA, RBMX, DSTN, LRP1, RPSA, PSPH, IDH2, CLPTM1, NUDT21, RPS26, HNRNPR, GLO1, ETHE1, MYO1B, ARHGAP17, GORASP2, DARS1, ANPEP, ATP5F1B, STX7, SWAP70, PMPCA, PITPNB, FSTL1, GOT1, SET, ALDH9A1, CD99, LRPPRC, DPYSL3, APPL2, UBXN1, SNRPD2, TMPO, MAP2K2, PLCB3, COMT, ADAR, HNRNPK, AARS1, ITGB5, ZYX, MAP1B, XPO1, KRT7, MAT2B, GSTM2, ARPC2, MEAK7

Column: 12035_2018_1385_MOESM2_ESM.xlsx-Supp_Table_5-Unnamed_2
Caption: isolated as previously described [23], using approved protocols by the University of Sydney (HREC 20**1**)  (XLSX 1087 kb)
Genes (327): SEC24D, GLB1, SCP2, RPL23A, PSMD6, PSMA2, PAFAH1B1, ATP6V1A, RPS19, CUTA, FLNA, CAPNS1, STMN1, DYNC1LI2, EIF6, EIF2S3, PLIN3, VPS35, SPAG9, YBX1, ARPC2, MSN, SH3BGRL, RANGAP1, SND1, SEC31A, TUFM, ALDOC, UQCRC2, ARL3, CPNE1, RAB8A, ECHS1, CAST, PARK7, CTNND1, THRAP3, EFTUD2, NUCB1, LMAN1, TPM3, PSMC1, COPG1, ARF3, SRPRB, PRPS1, LGALS3, ACOT7, LRP1, PSMA6, ENO1, HSPA1A, AKR1A1, SPARC, PSMD13, MANF, NAPA, IPO5, LAP3, FUS, IGF2BP3, HSPB6, SF3B1, ANP32A, RPL6, TPI1, DARS1, HNRNPH3, KRT10, PALLD, P4HA2, PDLIM4, MDH1, RPL10, PALM2AKAP2, TBCB, GNG12, RPL32, P4HA1, ARPC1B, ERP29, HSPB1, LOX, COL1A2, PSMC6, OTUB1, KRT1, ANXA2, TPM1, LSS, GRN, RPS23, KRT7, RPS6, RPLP1, EIF4G2, PRDX1, CCT3, EIF5, EIF3F, EEF1A1, H1-4, KLC1, H1-5, TRA2B, PSAP, APRT, TMED10, CAPN2, ANXA5, CCT5, YWHAE, MYH10, P4HB, CSRP1, FKBP10, CTSB, CALR, RALY, ACTR2, EWSR1, SNRPD2, CAND1, MAP4, HK1, ARCN1, PYGB, FSCN1, FN1, SRP72, XRCC6, ANXA1, MTCH2, MVP, TKT, SLC25A1, VASP, HSD17B4, ANXA4, H2BC12L, RCN1, PRDX6, RAN, AKAP12, ALB, CTNNB1, HNRNPA2B1, FLII, NUCB2, PRDX4, PFN2, EIF3G, EEA1, GFPT1, CNN3, HSP90AA1, CAMK2D, ARPC4, STRAP, SCAMP3, PSAT1, CBX3, RAC1, PAICS, THBS1, SEPTIN9, DDX39B, RRBP1, CAPG, HEXB, ARHGDIA, STIP1, DCTN1, XPO1, RTCB, UPF1, AP2B1, RDX, HADHB, DSTN, RPL13, IKBIP, MYL9, VCP, PFDN2, SEPTIN11, RPS13, SLC3A2, TGFBI, PPIA, TALDO1, PRKDC, GBE1, YWHAB, HSPD1, COL6A2, FAM114A1, FARSB, TRIM28, DLD, TF, XRCC5, SOD1, GET3, ATP6V0D1, RAB14, HSPA5, IGF2BP2, CS, PFKP, OAT, HSPA4, MYL12A, RAB5C, ASNS, PGK1, SNRNP70, NAP1L1, RPS18, GMPS, MTPN, DDX1, ATP5PD, VAPA, RPN1, RPL17, SURF4, RPSA, CD44, COL1A1, SUB1, CALD1, YARS1, RACK1, RPL13A, FLNB, DPM1, LRPPRC, IMMT, MARCKS, COL6A1, RPS25, CAPRIN1, GLG1, PDAP1, LMNA, RPS17, TPD52L2, RPL27, SSR4, PDLIM1, CLIC4, STT3A, HSP90AB1, RPS9, COX5A, RPS3A, GNAI2, HYOU1, TXN, SRRM2, PRKCSH, RPL14, GSTM2, SKP1, ANPEP, ALYREF, TUBB2A, PSMA3, PRDX2, STAT1, HNRNPM, COX6B1, HINT1, HSPH1, MAP1B, RAB21, RUVBL1, COPA, RPS16, GNB2, COPZ1, PA2G4, TCP1, RPN2, VDAC2, PSMB1, EIF3A, PGRMC1, ACTR3, HNRNPH1, RPLP2, GSS, EIF4H, AKR1B1, LRRC59, HMGN2, GSTP1, ABCE1, PTMS, ACTN1, SERBP1, EIF5B, RPL4, EIF4B, DLST, HNRNPA3, HBA1, YWHAH, PGLS, ATP5F1A, PHGDH, GART, CFL2, LMNB2, NME1, TBCA, DDX3X, P3H1, PGD, IMPDH2, PSMA7, CAPZA2, VDAC1, PGM1, PSMC4, COL6A3

Column: 12035_2018_1385_MOESM2_ESM.xlsx-Supp_Table_6-Unnamed_2
Caption: isolated as previously described [23], using approved protocols by the University of Sydney (HREC 20**1**)  (XLSX 1087 kb)
Genes (243): ARHGAP1, AP1G1, GDI1, IGF2BP2, SLC3A2, HNRNPA3, PRDX4, PABPC4, DSTN, HNRNPDL, NSFL1C, DDOST, AIMP2, CMPK1, ENO1, ACOT7, RPLP2, LOX, VDAC1, GSTO1, GBA1, SRI, APEX1, SURF4, ERO1A, ATIC, PDIA6, XRCC6, SF1, RPS4X, CAST, GNB1, APMAP, KRT10, SCIN, LGMN, MATR3, HNRNPR, RPL4, PPIA, RPS28, STAT1, ANP32A, PSMD1, P4HB, RPSA, ACTB, YWHAH, TRA2B, ATP6V1B2, PTBP1, KRT1, TPD52L2, MDH1, SNRPD2, SCAMP3, PSMD4, PFKP, EFTUD2, TXNDC5, NXN, PGRMC1, AP2A2, NT5E, ACTR3, ARL3, THY1, UBQLN2, S100A10, GSS, RTCB, ANPEP, SUGT1, PSMB1, SRRM2, EEA1, NUCB1, EIF3F, MBOAT7, RO60, PSMA5, ALYREF, PRDX6, GPX7, ACTR2, EIF4E, MTPN, FLNB, RAP1GDS1, SEC24C, MYO1B, PTMA, CD44, CLIC4, PTK7, PDAP1, HMOX1, HINT1, P4HA1, ILF3, SF3B1, H2BC12L, WDR1, RPL24, RPS9, HSPE1, KIF5B, PHPT1, CYB5R3, PRDX1, UCHL1, CCT5, CALM1, ALB, FAM120A, RPL10, SFPQ, VARS1, PSMC2, SRP68, EIF4A3, EEF1G, DCTN2, HNRNPA1, PHGDH, ARPC2, PSMB2, VDAC3, RNPEP, PGLS, RPS6, COL1A1, SEPTIN11, ARHGDIA, ALCAM, ACTR1A, MAP1A, PAFAH1B3, NPM1, ATP5PB, PA2G4, FSCN1, RRBP1, RPL23, PLIN3, IMPDH2, PSMA1, HNRNPL, GSTM2, IDH1, MTCH2, HNRNPA0, FKBP9, MYO1C, EMD, LARS1, STT3A, IMMT, RDH11, KRT2, LIMS1, MARCKSL1, PDLIM1, RTN4, RHOG, TPI1, FUS, CAP1, TIMP3, LGALS1, GCN1, LASP1, LUC7L2, COPS3, VDAC2, PLOD3, ENG, HSP90B1, KRT9, PCNA, KRT7, COL6A2, TMED7, PSMD3, AGPS, RAB5C, MAGED2, ERP29, EIF4G2, EIF6, RPS25, CTSD, PAICS, PGD, HSPD1, MIF, HSPA8, COL1A2, DPM1, OXSR1, CSTB, AHSG, S100A4, PSMC1, SND1, DLD, COPG1, RPL31, AIMP1, DHX9, RPS13, RCN3, LDHA, RSU1, RCN1, CBX1, HNRNPK, FN1, PFKL, RPS18, RPS19, DBNL, PDLIM4, EIF5, MYDGF, YBX1, CAPN2, CUTA, CNDP2, P3H1, COLGALT1, HSPA4, ATP5PO, LMO7, MYL6, PPP2R1A, PSMC4, GFPT1, RPN1, DSP, CRYAB, SH3BGRL, HNRNPAB

Column: 12035_2018_1385_MOESM1_ESM.docx-0-Gene
Caption: Primary GBM stem cells WK**1**  (DOCX 4048 kb)
Genes (34): PIK3CA, RB1, FGFR2, EGFR, PTEN, TP53, PIK3CG, SETD2, PIK3R1, MDM2, CDKN2B, IDH1, H3C2, H3-3A, PIK3CB, FGFR1, NF1, PIK3R2, FGFR3, PIK3C2G, CDKN2A, ACVR1, BRAF, MDM4, H3C3, CDK6, MET, EPHA2, CDK4, PIK3C2B, PDGFRA, MYC, PIK3C2A, ATRX
